Source: Rummagene, which extracts columns of genes from supplementary tables. Genes are given as human symbols even where the study used another organism, and not in the table's order.

Genes (13): AGRN, APLP2, APP, BGN, CD44, CD47, CD74, HSPG2, NRP1, SDC1, SRGN, SRPX, VCAN
Column: v1.xml-Table_2-Gene

Paper: PMC5318225
